Paper: PMC11258249
Source: Rummagene, which extracts columns of genes from supplementary tables. Genes are given as human symbols even where the study used another organism, and not in the table's order.

Column: 41467_2024_50493_MOESM5_ESM.xlsx-Data_Set_1-Unnamed_2
Genes (386): MSN PLS3 DLAT NUCLEOLIN RPS20 PABPC1 RPL28 RPL4 RPS4X MVP G3BP2 RPL10A DDX1 SNRPA PTBP1 RPL12 EFHD2 HNRNPM LYN RPL19 NPM1 RPS14 DDX5 JUP SRRM2 CAPZB MAP1B SRP14 HBA1 HIP1 FXR1 AP2A1 CAD GPRC5A PPP2R1A DIMT1 DDX6 SNAP23 TUBA1B ACTR2 PSME3 DOCK7 MRPL12 MYO6 G3BP1 IPO7 RPL5 STOM NAP1L1 XRN2 THRAP3 MKI67 PDHX GLUL GNG12 CACNA2D1 STAMBP RPL17 RPL23A SLMAP DENND1A TMPO RPS25 PA2G4 H1-10 TUBB STK24 RPL36A WDR55 SNRPD2 DBN1 REPS1 ECH1 NUMB GAPVD1 AP2M1 MYH9 ABCG2 HIP1R SVIL STRN RPS11 VAPA CDC42BPB AKR1C2 SPECC1L LGALS8 EEF1A1 PLS1 DHX35 HADHA ABCD3 PPIH GULP1 RPL37A CD109 EIF4E ERH ANAPC4 TLK2 LRCH3 ARPC3 SPTAN1 CD14 HMGB1 ACTG1 RPL23 BASP1 DPYSL2 KPNA2 BANF1 RBMX SEC61B PDCD10 RPS3A KHDRBS1 MFGE8 RPL22 HNRNPK HSPA8 HSPA9 TXN MYO1E RPL22L1 TNS3 RPS18 FAM120A MYADM TJP1 RPL30 CDC23 MATR3 QKI HP1BP3 RPS28 RPL7A SYNCRIP PTBP3 BMP2K SPTBN1 RPS29 ACTN4 HBE1 FHOD1 PCBP2 RPL39 EHBP1 ZC3HAV1 AHNAK RPL7 MISP PRDX1 GPC1 FLII LIMCH1 SART1 H1-5 LACTB RPS10 RPSA MOB4 MYL12B TMOD3 ELAVL1 RPL38 NUDT5 CLTC HNRNPA3 HNRNPA0 AP2B1 GNB1 RPL31 GAK HNRNPUL1 COL18A1 RPS26 ACTR3 FCHO2 PYCR1 SRGAP2 RPLP1 DCD RPS2 RPS9 HNRNPL CLPX SLC25A5 SNRPB LTF GNAI1 S100A10 ARPC4 PPP4C VTI1B ARPC2 EIF4B PUF60 STAU1 USP16 YWHAZ TPM2 CORO1C RPL34 SLIRP RPS7 RPL21 HNRNPA1 RPL32 XRCC6 RPS8 MPRIP MRPS23 PICALM IGF2BP3 SPECC1 WTAP LMO7 CAV1 RPS5 HADHB CAPZA2 RPS15A HNRNPA2B1 RPS24 FABP4 PRKACA AP2A2 RPS27A CTTN C11orf98 PRKAR2A SIPA1L3 WDR83 RBMS2 INF2 H1-2 PRNP RPS16 RIDA RPL27A RPS13 CNTN1 DAB2 SERPINC1 ILF2 RPL18 ALYREF ALDH1A1 CD59 STAMBPL1 RPL35 LSM12 PML TRIM21 HNRNPU PPP1R12A RPL29 YBX1 UACA C3 H4C1 NUDC RPL11 RAB11FIP1 DSG2 BLTP3B TPM1 RPS3 RPL37 CLTA IGF2BP1 PDHA1 CTNND1 PIK3C2A RPS12 LRRFIP2 AP2S1 CEACAM6 RPL14 CLTB RPS19 RPL3 SCEL RPS21 HNRNPAB LARP1 H2BC12 PRC1 DDX3X C4A SNRPD1 RPL27 SKA3 CCDC6 RCN1 RPLP2 FAU RTCB PLK1 PGAM5 RPL13 KTN1 ARPC1B CDC16 RPL15 TPM4 FAM91A1 GNB2 CAVIN1 CLINT1 PYCR2 WDR11 LIMA1 ACBD5 MYL6B CAPZA1 DYNLL1 ADD1 RPS17 ILF3 PPP1CB GSN HSPA5 NT5E TACC2 PPP2CA CAPRIN1 CAVIN2 H3-3A EPN1 RPLP0 RPL8 SRSF1 RPS23 RPL9 RPL24 CTNNA1 PPP4R1 EPS15L1 RPS6 RPL26 FABP5 DDX41 RPL18A MYL6 PAWR RPL35A ZNF593 RPS15 H1-0 YWHAE SNRPD3 MDK TCOF1 SEC61A1 HNRNPC HMGA1 CDC27 DHX9 CLPP RPL36 RPL13A BYSL HSPD1 DLD SKA1 NUDT21 RTRAF SGPL1 SSB YBX3 RAI14 MRPL49 ANXA2 MAPRE1 FLOT2 SERBP1 FLNA PLEC C1QBP HSPA1B PDHB H2AC20 OASL FLOT1 DLST

Column: 41467_2024_50493_MOESM7_ESM.xlsx-Fig_5a-Unnamed_3
Genes (224): HNRNPU H1-0 RPS15A SRSF1 PSME3 RAB11FIP1 RPS12 TRIM21 DIMT1 PRC1 EIF4B PYCR1 GLUL RPL30 PDHB PPIH MOB4 HBA1 RPS7 RPS20 MKI67 KHDRBS1 PDCD10 HNRNPA0 RTCB PRKACA ILF2 C1QBP SNRPD1 C3 ACBD5 HBE1 RPL14 CDC23 HSPD1 HMGB1 STK24 TLK2 SKA1 S100A10 LARP1 ABCD3 PRKAR2A RPS19 SERPINC1 RPS2 OASL SLMAP USP16 PPP2CA RPL24 RPL37 RPS17 NUDC RPS27A RPL34 RPS11 TXN HNRNPAB HNRNPC RPS5 RPS29 RPS18 RPS6 CDC16 C11orf98 TCOF1 RPS25 QKI DLD WDR11 DHX35 DCD DDX6 PABPC1 RIDA H1-5 SART1 CDC27 PA2G4 CAV1 PLK1 SYNCRIP RPS15 G3BP2 H2BC12 PUF60 DDX1 HNRNPL RPL7A G3BP1 PDHA1 ERH RPL22 SSB RBMX SERBP1 ZC3HAV1 ALDH1A1 ANAPC4 PTBP1 BLTP3B RPL12 HNRNPUL1 RPSA H2AC20 SRGAP2 RTRAF DLAT RPS3A RPL22L1 WDR83 FABP4 ELAVL1 CAVIN2 MRPL49 ALYREF TNS3 RPS24 RPL26 RPL5 SCEL RPL31 RPL13 HP1BP3 FABP5 ILF3 SRP14 ZNF593 SNRPD3 RPLP2 MRPS23 H1-2 RPS4X HNRNPA3 RPL10A HMGA1 TJP1 RPL23 IPO7 C4A H4C1 SKA3 RPS3 WDR55 CAPRIN1 SEC61B RPL9 YBX1 STAU1 RPL36 GAPVD1 MATR3 BYSL RPS23 CLPX KPNA2 SNRPA FAM91A1 RPS21 HNRNPK VAPA RPL17 CAD RPS16 HNRNPA2B1 CCDC6 RBMS2 NAP1L1 H1-10 RPL23A CLPP STRN NUDT5 RPLP0 PPP4R1 DLST HSPA5 RPL29 ECH1 RPL27 IGF2BP1 SLIRP PPP4C SNRPD2 NUDT21 RPL28 YBX3 IGF2BP3 HSPA9 DDX5 RPS13 SNRPB RPL36A PGAM5 RCN1 RPL37A PDHX KTN1 RPS28 PTBP3 RPS14 XRN2 EHBP1 FAM120A MRPL12 PML RPL21 PCBP2 LSM12 WTAP PPP2R1A FAU XRCC6 DPYSL2 TACC2 MAP1B PYCR2 SGPL1 MAPRE1 SEC61A1 RPL35 LTF RPLP1
